Paper: PMC7439310
Source: Rummagene, which extracts columns of genes from supplementary tables. Genes are given as human symbols even where the study used another organism, and not in the table's order.

Column: aba3064_Table_S2.xlsx-BALL-Enh-Mut-Gene
Caption: aba3064_Table_S2.xlsx
Genes (71): ANKRD13D, ATP6V0A1, B4GALNT1, BECN1, CAVIN1, CCDC120, CERCAM, CNNM3, COL11A2, COMP, CSDE1, CSNK1G1, CTC1, CTDSP1, DGUOK, DPM1, EMC8, EMP1, FAM193B, FAM76A, FAU, FIGNL1, FOXRED2, G6PC1, GGT1, GMPR, GPR107, H1-3, H2BC5, HLA-DQA2, HLA-DQB1, HOOK2, IL10, IL12B, IL2RB, IRF4, KDM2A, MAJIN, MBD3, MBD6, MCAT, MSL1, MUC3A, NAALADL1, NRAS, ORM1, PCIF1, PDS5A, PER1, PHB2, PIGR, PNRC2, POGZ, PPP1R3F, RAB5C, RANBP9, SHBG, SIGLEC5, SLC25A35, SLC35H1, SLC36A2, SLC36A3, SUPT5H, SYT12, TFR2, TMEM107, TMEM127, TNIK, USHBP1, WDR45, ZNF335

Column: aba3064_Table_S2.xlsx-BALL-Enh-Rearrange-Gene
Caption: aba3064_Table_S2.xlsx
Genes (170): ABL1, ABLIM2, ACO2, ACRBP, AFF1, AGPAT3, ALDH1A2, ALDH1L1, ANKRD30BL, ANKRD52, APCDD1L, ARCN1, ARHGAP45, ARID3A, ATN1, ATRAID, BANF1, BCR, BRF1, C11orf68, C19orf38, C3orf22, CABIN1, CARM1, CBS, CCN4, CD163, CD27, CD3E, CD3G, CD4, CD63, CDC27, CDCA3, CENPM, CFL1, CHD4, CIB1, CNN1, CPXM2, CREBL2, CRLF2, CSF2RA, CSTB, CYP11B1, DAD1, DMP1, DNAJC5G, DOCK6, DSPP, EDN3, EFCAB6, EMP1, ETV6, FABP1, FAM3B, FBLIM1, FIBCD1, GADD45B, GALNT9, GGTLC2, GIT1, GMEB1, GML, GNB3, GPR26, HACD4, HMBS, HSF2BP, HTRA3, IBSP, IDH2, IFNA8, IGLL1, IL12B, IL23A, ING4, IQANK1, KANK2, KCNJ15, KLF16, LAG3, LAMP1, LMNA, LRP6, LYPD2, MANSC1, MCHR1, MEF2D, MEX3D, MLLT3, MMP17, MOB3A, MRPL33, MRPL52, MTA1, MUC20, MX2, NAB2, NACA, NCAPD2, NDRG2, NKX1-2, NOP2, OAT, OLIG1, OR6J1, OST4, OXA1L, PAX5, PDE9A, PHF12, PIANP, PLA2R1, PLD4, PLEKHG6, PMM1, POLR3H, PRB4, PRDM12, PRIM1, PRKAB2, PRSS37, PTGES3, RANGAP1, RCCD1, REXO1, RHBG, RHPN1, RIN1, RPIA, RUNX1, SECTM1, SLC16A3, SLC5A6, SLC8A3, SMIM11, SNX17, SNX32, SNX9, SPATA31H1, SPP1, SPTBN2, SUN3, SUPT7L, SV2B, SYT11, TAS2R42, TCF23, TCF3, TEF, THBS1, TMEM106A, TMEM205, TMPRSS13, TSACC, USP25, USP5, VAMP1, VHLL, WDR93, XCL1, XRCC6, YIF1A, ZC3H7B, ZNF384, ZNF433, ZNF700, ZNF823, ZNF831

Column: aba3064_Table_S2.xlsx-BALL-Pro-Mut-Gene
Caption: aba3064_Table_S2.xlsx
Genes (235): AANAT, ABCB9, ABCG1, ABTB3, ACP3, ACSL1, AHNAK2, ALDH3A1, ALDH4A1, ALDH5A1, ALG2, AMOT, ANKFN1, ANKRD65, APLP1, ARAF, ARL14, B3GAT1, BATF3, BBC3, BCAR1, BCL7A, BRDT, C1orf198, C1orf87, CCKAR, CD34, CD55, CEACAM7, CES2, CFAP52, CFAP99, CHRNA9, CLXN, CNOT1, COG7, COL20A1, CORO1B, CRACD, CRYAA, CSNK1A1, CSPG4, CTXN2, CYP11A1, CYP11B1, DENND2A, DHRS7C, DLC1, DNAAF6, DNAJC6, DRC12, DRD3, DYNLT2, E2F5, EBI3, ECRG4, EGFR, ELL, ERBIN, ERCC4, ERRFI1, FAM89B, FANCC, FAT3, FIBIN, FOXP1, FSTL4, FUT3, FYB2, GALNS, GARIN2, GARIN3, GCM1, GOLPH3, GRAMD1B, GRK1, HHIPL2, HIF3A, HMGN2, HNRNPH3, HOXB1, HOXC12, HOXD8, HSD11B2, HSD17B3, HSF1, HTR1B, ID3, IDH3G, IRX2, ITGA1, ITGAV, ITGB6, ITGB7, ITM2A, KCNMB1, KLHL42, KLK10, KNCN, KRAS, KRT18, KRT8, KRTAP5-10, LDHD, LEP, LIMK1, LRAT, LRIT1, LRRC37A3, LRRC43, LRRC73, LYRM2, MAB21L4, MAP3K8, MAPK10, MAZ, MIA, MIF, MIIP, MLIP, MNX1, MROH2B, MRPL50, MSLN, MUC12, MUC3A, MYLK, NANOS1, NCAN, NDUFC2, NHP2, NOS1, NR1I2, NRG2, NTRK3, NUPR2, NXPE1, NYAP2, OLFM1, OLIG2, ONECUT1, OR2T33, OSBPL5, OTUD7A, P3H2, PARD6A, PATE1, PCDHB4, PCOLCE2, PDPN, PERM1, PFKFB3, PHEX, PILRA, PLEKHB2, PLEKHG3, PLIN5, PPEF2, PPM1L, PPP1R1A, PRR23C, PRSS3, PRSS8, PSG2, PSMG3, PTAR1, PTPRN, RALGDS, RAPGEFL1, RASA1, RASGEF1C, RBM44, RBPJL, RHBDF2, RNF17, RPH3A, RSRC2, RUFY4, RUNX1, SEMA4B, SEMA4F, SLC10A5, SLC25A25, SLC27A6, SLC30A10, SLC35F3, SLC7A5, SLC7A8, SMG1, SMIM22, SNTN, SPIRE1, SS18L2, SSR4, SSU72, SSX3, ST6GAL1, STAMBP, STXBP6, SULT1A1, SULT2B1, SYBU, SYT7, TBXA2R, TECTA, TIMM17A, TKTL2, TMEM138, TRARG1, TRIM46, TRPM3, TRPV4, TSACC, TSEN15, TTYH1, TUSC2, UBE3A, UCK2, USP3, VPS26B, WLS, WNT3, ZAP70, ZBTB32, ZIC4, ZMYND15, ZNF114, ZNF189, ZNF28, ZNF487, ZNF583, ZNF653, ZNF679, ZNF71, ZWILCH

Column: aba3064_Table_S2.xlsx-AML_Enh_Rearrange-Gene
Caption: aba3064_Table_S2.xlsx
Genes (287): ABCC10, ABHD6, ADORA2A, ADRB2, AEBP1, AGBL5, AHDC1, AK1, ALOX5, ANKLE2, ANKRD54, APOBEC3G, APOL1, APOL2, APOL6, AQP3, ARCN1, ARHGEF10L, ARHGEF39, ARHGEF6, ATF6B, ATOSB, ATP5IF1, ATP6V1D, ATRAID, B3GALT6, B3GNT8, BCL9L, BICRAL, BLM, BLNK, BRCA1, BRD3, BRD3OS, BRD8, C19orf12, C1QA, C1QB, C1QC, CAD, CAMLG, CASK, CBFB, CBX7, CCDC107, CCDC97, CCNB1IP1, CCR1, CD19, CD3D, CD3E, CD3G, CD40LG, CD72, CDC42, CEACAM3, CEACAM6, CLU, CNOT6L, COLQ, CRTC3, CSF2RB, CUL7, CUL9, CXCL12, DBN1, DCAF12, DDX17, DDX6, DGKQ, DMWD, DNASE1L3, DPYSL2, EGLN2, ERN1, ESYT1, EYA3, FAM117A, FBXO32, FBXO38, FCGR2A, FCGR2B, FCRLA, FGFBP2, FKBP8, FLNB, FOCAD, FUOM, FYCO1, GASK1B, GLIPR2, GNAQ, GNB1, GPATCH1, GPATCH3, GPR146, GPSM3, GRAP2, GRK6, GTF3A, HGF, HINT2, HLA-F, HLA-G, HMBS, HNRNPUL1, IDH2, IFT46, IFT88, IL10RA, IL11RA, INTS1, INTS9, ITIH4, KBTBD2, KDM4C, KIFC1, KLC4, KLHDC3, KMT2A, KRABD4, KRCC1, KRTCAP3, KTI12, KXD1, LCK, LCN2, LRRC25, LRRN3, LTB, MAD2L1BP, MAN1C1, MAP1S, MAP3K3, MARF1, METTL9, MIB2, MKLN1, MLLT3, MMP17, MMS19, MPV17, MPZL3, MRPL1, MTNAP1, NADK, NCOA6, NCR3, NECAP2, NEIL3, NFIA, NIBAN3, NKG7, NOMO1, NPIPA2, NPIPA3, NPIPB5, NUMBL, NUP98, ORMDL2, OSBPL9, OST4, OTUD1, PAFAH2, PAN3, PAQR8, PARN, PBX2, PCGF3, PDXDC1, PEX39, PEX6, PGAM2, PGLYRP1, PHACTR4, PHOSPHO1, PITRM1, POLH, POLM, POLR1D, PPARD, PPM1G, PPP2CA, PPP2R5D, PRR5L, PSMB9, PTDSS1, PUS1, PUSL1, PWWP2B, PXK, QKI, RBM47, RCC1, RERE, REV1, REX1BD, RGL2, RHOC, RNASE1, RNF43, RP2, RPL21, RPL28, RPL8, RXRA, S1PR5, SACM1L, SARNP, SEMA4B, SERINC2, SERTAD3, SH2D1B, SH2D3C, SH3BP5, SIGLEC12, SIGLEC5, SIGLEC7, SIT1, SIVA1, SKAP1, SKAP2, SKIC2, SLC25A23, SLC26A8, SLC2A6, SLC35F6, SLC39A4, SLC39A7, SLC44A2, SLC4A1AP, SLC5A6, SLC66A1, SMARCD2, SMG8, SMU1, SNAPC3, SNX10, SNX17, SPOP, ST6GALNAC4, SUN1, SYNE2, TAP1, TAP2, TFEB, TGFBR3, TGIF1, THOC3, TKT, TMEM214, TMEM50A, TOMM22, TREML1, TRIM27, TRIM37, TRIM62, TRIM66, TRNAU1AP, TSSK3, TTC16, TUBD1, TXNDC15, UBA52, UBE2J2, UQCRFS1, USP12, VCF1, VDAC1, WDR5, WWOX, XPO4, ZFYVE28, ZMIZ2, ZNF141, ZNF277, ZNF33A, ZNF37A, ZNF518B, ZNF595, ZNF652, ZNF683, ZNF7, ZNF721, ZNF76, ZNF79, ZNF846

Column: aba3064_Table_S2.xlsx-AML_Pro_Mut-Gene
Caption: aba3064_Table_S2.xlsx
Genes (420): AASDHPPT, ABCA7, ABCC1, ABHD6, ACCS, ADAP2, AGBL5, AIMP1, ANGEL1, ANKFY1, ANO10, AP1M1, APAF1, APBA2, APOBEC3G, APOL1, AQP1, ARID2, ARRDC5, ARV1, ATAD3A, ATF6, ATG3, ATP1A1, ATP1B1, ATP6AP2, ATR, B2M, BANP, BAZ1B, BCL7B, BIRC5, BRI3BP, C19orf12, C19orf47, C1QB, C1QC, C1orf216, C2orf42, C2orf69, C9orf40, CAMK4, CAPN3, CARD11, CARD6, CBFA2T3, CBX4, CCDC112, CCDC117, CCDC25, CCR4, CD27, CD2BP2, CD34, CD36, CD48, CD5, CD6, CD9, CDC14A, CDH1, CDPF1, CEACAM3, CENPV, CEP250, CEP43, CEP57, CERCAM, CHCHD2, CHRAC1, CHST2, CLEC2B, CLMB, CMKLR1, CNPY3, COL18A1, COPG1, COPS9, COQ9, CRIP1, CTNS, CTSK, CYBA, CYBRD1, CYCS, CYP4F3, DAG1, DCAF16, DCP2, DCUN1D1, DDB1, DEFB1, DEGS1, DERL3, DNAAF9, DNAJC14, DNAJC8, DPH3, DPP8, E2F8, EEF1A1, EEF1E1, EID2, EML4, EPB41, ERCC5, ERG, EXOC4, EXOC7, FAM217B, FAM76B, FBN2, FBXL16, FBXL3, FBXO44, FBXW5, FCGR2A, FCN2, FDFT1, FEM1B, FGFBP2, FH, FIG4, FKBP2, FN3K, FOXJ2, FOXO4, FTO, GALNS, GAS2L1, GBP5, GGA1, GIMAP4, GOSR2, GPATCH1, GRAMD4, GRWD1, GSE1, GUCY1B1, GZMK, GZMM, H2BC11, H2BC12, H4C6, HBG2, HBP1, HDDC3, HERC5, HIRIP3, HLA-DQA1, HNRNPC, HNRNPUL2, HRAS, HSDL2, ICOSLG, ID3, IFNAR2, IGF1R, IGLL5, IL12RB1, IL12RB2, IL21R, IL2RB, IL32, IMMT, INTS11, IQCE, ISG15, ITPKB, KARS1, KAT2B, KAT7, KCNAB2, KCTD20, KDM1B, KDM4A, KIR2DL1, KIR2DL3, KIR3DL1, KIR3DL2, KLC2, KRT73, LAPTM4B, LAS1L, LAX1, LETMD1, LGMN, LMBRD1, LMF1, LRFN3, LRPPRC, LRRC58, LTF, LYZ, M1AP, MACO1, MAN2A1, MAPK13, MAPK8, MAPK9, MCM3AP, MED1, MEGF9, MEST, MFGE8, MGST2, MIEN1, MIPEP, MIS18BP1, MIX23, MRPS6, MS4A7, MTFR2, MTMR12, MTMR2, MYC, MYO19, MYO1E, MYO9B, MYOM2, NCR1, NDUFV3, NEIL1, NFATC1, NFYC, NID1, NKAPD1, NME6, NMRK1, NOC4L, NOL10, NPDC1, NRBF2, NT5C, NUB1, NUP160, NUP54, NUP62, OGFRL1, OLR1, OR2W3, ORM2, OSBP2, OSTF1, OXNAD1, PAFAH1B2, PALM2AKAP2, PARP11, PCED1B, PCGF1, PCYOX1L, PDE4A, PDE6G, PDSS2, PIAS4, PIGS, PIK3AP1, PIK3C2B, PITPNC1, PLD3, PLD6, PLOD1, PNRC2, POLQ, POLR2E, POLR3D, POU2F2, PPA1, PPA2, PPIA, PPIL1, PPIL2, PPOX, PRAG1, PRDX1, PRF1, PRIM2, PRKAB1, PRKAG2, PRKD2, PRSS21, PSMD8, PSMG1, PTCH1, PTGDR, PTGES2, PTOV1, PTPN4, PTPN6, PTTG1IP, PTX3, PYCR1, PYGL, RAB1B, RAB20, RAB3IL1, RAB5A, RANBP3, RANGRF, RASD1, RASGRF2, RASSF7, RBBP6, RBL2, RCOR3, REXO4, RHAG, RHBDD2, RIN2, RIPOR2, RNASEH2A, RNASEL, RPL26L1, RPL39L, RPLP2, RPS21, RWDD4, SARNP, SCML4, SCYL1, SEC31B, SELENOH, SERPINB9, SGPL1, SH2D3A, SHPK, SHQ1, SIT1, SLC16A1, SLC24A4, SLC26A11, SLC26A6, SLC30A7, SLC30A9, SLC35A5, SLC35E3, SLC4A1, SLCO4C1, SMIM1, SOD1, SPECC1, SPIB, SPON2, SRP68, SRRM2, STMN1, STX7, STXBP2, SULT1A2, SUOX, TAF15, TAL1, TBC1D4, TBC1D9, TBL2, TEDC1, TEN1, TIAM1, TIGIT, TM2D2, TMEM14C, TMEM168, TMEM229B, TNFRSF10C, TNFRSF10D, TNFRSF13B, TNFRSF17, TNFRSF25, TOM1L2, TONSL, TP53RK, TRAPPC2L, TRAPPC4, TRAPPC9, TRIP11, TSC2, TTC9C, TTL, TTLL12, TUBB2B, TUBGCP5, TXNDC16, UAP1, UBASH3A, UBTD2, UFSP2, UGCG, UNC45A, USP39, VDR, VENTX, VMO1, VPS13D, VTA1, VTI1A, WASHC5, WEE1, XPO4, XRCC1, YAE1, ZC3H18, ZC3H7B, ZDHHC5, ZFYVE21, ZFYVE28, ZMYND11, ZNF106, ZNF107, ZNF140, ZNF232, ZNF256, ZNF354A, ZNF480, ZNF548, ZNF562, ZNF564, ZNF611, ZNF764, ZNF766, ZNF784

Column: aba3064_Table_S2.xlsx-AML_Enh_Mut-Gene
Caption: aba3064_Table_S2.xlsx
Genes (347): ABCA13, ABHD6, ACYP1, AFMID, AGAP2, AHSP, AJM1, AKIP1, AKR1C1, ANKRD17, AP3M2, APOBEC3C, APOBEC3F, APOBEC3G, APOC1, APOL1, APOL3, ARHGAP11A, ARHGEF10L, ARID3A, ARL15, ARL8B, ARRB1, ARRB2, ATF1, ATG4D, ATMIN, ATP13A3, ATP2C2, ATXN7, BCL2L1, BHLHE40, BICD2, BNIP3, BPGM, BRK1, C1orf122, C2orf68, CAMP, CBFA2T2, CCDC88C, CCL3L3, CCR2, CCT6A, CD34, CD52, CD6, CD96, CD99, CDC42BPA, CDCA2, CDCA3, CDKN2D, CENPM, CES1, CLCC1, CLEC7A, CMKLR1, COL6A2, COPS7A, COQ2, CRNKL1, CSF2RB, CTSB, CTSE, CTSL, CTSZ, CYBC1, CYFIP2, CYTH3, DCAF7, DEF8, DGLUCY, DHX32, DHX8, DLST, DMAP1, DOCK5, DOCK9, DOK1, DOK3, DTHD1, E2F8, ECE1, EDF1, EEF1D, EGFL7, EIF2B3, EIF2D, EIF3G, EIF3K, EPHB6, EPOR, ERMAP, ETS2, ETV3, FAM110A, FAM114A2, FAM120A, FAM13A, FBXW5, FCER1G, FCGR2A, FCGR2B, FCGR2C, FCGR3A, FCRL6, FGFBP2, FLOT1, FLVCR2, FN3K, FOS, FOXJ3, FRG1, FSCN1, FUOM, GABBR1, GAS2L1, GATA2, GFI1B, GIMAP4, GLCE, GLRX3, GLRX5, GNA12, GNLY, GPR107, GRB2, GRK6, GSN, GSTM2, GTF2I, GZMH, GZMK, H6PD, HCFC1R1, HK1, HMOX1, HNRNPA3, HNRNPH1, HSPA6, HSPH1, HTRA2, IAH1, IDH2, IER3, IFI16, IFIT2, IFITM1, IGFBP2, IL1B, IL2RB, INPP4A, IRF2, ISCU, ISY1, ITGAX, ITPR3, ITSN2, KCNN4, KIFC1, KLRC1, KLRC3, KSR1, LAX1, LDLRAD4, LIMK2, LLGL2, LRRC27, LTB, MAD2L2, MAFF, MAN2A2, MANBAL, MAVS, MBD2, MCRIP1, MFNG, MFSD2B, MIB2, MIMS2, MIS12, MMP23B, MPZL1, MROH6, MRPL21, MRPL28, MS4A1, MTMR14, MTNAP1, MX1, MYH9, NBEAL2, NCF4, NCOA1, NDE1, NEK6, NELFA, NFAM1, NFYC, NOMO3, NPIPB11, NPLOC4, NQO2, NRIP1, NSG1, NT5C, NUCKS1, OCEL1, OGG1, PABIR2, PCYOX1L, PCYT1A, PER1, PEX10, PEX11G, PEX26, PF4, PFDN1, PHB2, PIAS4, PLEK2, PMS1, PNMT, POLH, POLR2F, PPBP, PPDPF, PRG2, PRRT4, PSMB8, PTGDR, PYGL, R3HDM2, RAB14, RAB27A, RABEP1, RAC2, RALGAPB, RANBP9, RASSF4, RBPJ, RCBTB2, RCSD1, RETREG3, RGS3, RHBDD2, RHOBTB2, RIN2, RIPOR3, RNASE1, RNF121, RPS10, RPS6KA2, S100A13, SAMSN1, SBF2, SDCCAG8, SEC14L4, SEC22B, SELENON, SFXN1, SH2D1B, SH3TC1, SIGLEC1, SIN3A, SIRPG, SKIC8, SLAMF6, SLAMF7, SLC16A6, SLC24A4, SLC25A1, SLC25A37, SLC26A2, SLC2A1, SLC2A5, SLC2A9, SLC31A1, SLC38A10, SLC9A1, SLC9A9, SLPI, SMG9, SNX18, SNX21, SNX5, SOCS1, SORT1, SP140, SP140L, SPATC1L, SPC24, SPDYE2B, SPNS1, SRSF10, SSBP1, SSBP3, ST6GALNAC6, SUN2, SUSD3, TAP2, TBC1D1, TBC1D20, TC2N, TCL1A, TFRC, TIPE1, TMEM184C, TMIGD2, TRAPPC6B, TRIB2, TRIO, TSLIG3B, TSPAN17, TUBB2A, TULP3, TXNDC9, U2SURP, UBXN11, UEVLD, VAMP7, VAPA, VPS53, VSTM1, WDR26, WIPI1, WTAP, XYLT1, YIPF1, ZAP70, ZBED6, ZBTB7A, ZFYVE28, ZMYND8, ZNF200, ZNF227, ZNF263, ZNF511, ZNF512B, ZNF516, ZNF600, ZNF623, ZNF683, ZNF83, ZNF831, ZXDC

Column: aba3064_Table_S2.xlsx-NBL_Enh_Mut-Gene
Caption: aba3064_Table_S2.xlsx
Genes (159): AACS, ADAMTS12, AKAP3, AKNA, ALAD, ANKRD30BL, ANKUB1, ARL1, ARMH1, ASH2L, ATF7, ATP5MC1, ATP6V1G1, AURKAIP1, BTF3, BTN2A1, C5orf47, CAV1, CAV2, CD99L2, CDC42BPG, CDCA5, CDKN3, CECR2, CENATAC, CFAP52, CNDP1, COG5, CPB1, CROCC, CXCL14, CXCR5, CYC1, CYCS, CYP19A1, DMTF1, DRAM1, EDNRA, EFNA3, ERFE, ERI3, ESPNL, ETFBKMT, ETV4, EXT2, FAM174B, FBXL6, FOXP2, FRG2C, GAB4, GLTP, GPR84, GSE1, GTSF1, H1-6, H2AC7, HAO2, HAP1, HAPLN2, HBP1, HIVEP3, HOXB13, HOXB3, IDH3A, IFITM1, IL37, ILKAP, INTS11, IRAK3, KCNU1, KHDC4, KIN, KRT34, LECT2, LEF1, LMNA, LOC102724197, LRP11, LRRC56, MAP4K4, MBNL1, MEN1, MERTK, MET, MEX3A, MIB2, MMAB, MMP11, MN1, MSRB3, MXI1, MYLK, NDUFA1, NEDD9, NEFM, NR3C2, NRCAM, NXN, PAH, PCMT1, PEX26, PFN2, PHACTR1, PIGU, PIK3R5, PLEC, PLPP5, POLR3D, POM121L2, POU2F3, PPCS, PRAC1, PRAC2, PRRG2, PRSS16, PTPN13, PUF60, RAB25, RAD51AP1, RASGRP2, RCVRN, RFX1, RGS3, RNF13, RRAS2, SATB2, SCARB1, SCMH1, SCNN1D, SCRIB, SLC22A11, SLC25A18, SLC25A43, SLC25A48, SLFNL1, SMUG1, SPRY3, ST7, ST8SIA2, TAFA2, TES, TEX14, TGFBI, TMEM106A, TMEM170B, TNFAIP6, TNFRSF11B, TRAPPC4, TULP3, UBE4A, VAT1, VEGFA, WDR97, WWTR1, ZDHHC3, ZDHHC7, ZFPL1, ZNF322, ZSCAN32

Column: aba3064_Table_S2.xlsx-NBL_Enh_CNV-Gene
Caption: aba3064_Table_S2.xlsx
Genes (21): DDX1, HDAC8, MCAT, METTL13, MGST2, MPZL3, MYL4, NDUFC1, NFAT5, NOP56, PDE4D, PDF, PRPSAP1, RAB7A, SCOC, SPMIP4, ST3GAL5, TERF2, TGM6, TMPO, UROS

Column: aba3064_Table_S2.xlsx-NBL_Enh_Rearrange-Gene
Caption: aba3064_Table_S2.xlsx
Genes (353): ABRA, ACLY, ACTR2, ADGRB2, ADRA1B, AFTPH, AK2, ALDOC, ALK, ANKRD60, AOC2, AP5B1, ARAP1, ARHGEF2, ARHGEF25, ARID4B, ARL16, ARL4D, ASH1L, ATP10B, ATP5F1B, ATP5MC1, ATP5MG, ATP6V0A1, ATP6V1C2, ATPAF2, AUTS2, B4GALNT1, B4GALNT2, BACE1, BANF1, BDP1, BECN1, BNIPL, BRD10, C11orf68, C1QTNF2, C1orf56, C2CD2L, CACNA1G, CACNA2D3, CACNB1, CACUL1, CALCOCO2, CATSPER1, CCDC144A, CCDC43, CCNB1, CCS, CCT5, CDC27, CDC42EP2, CDC6, CDK12, CDK3, CDK4, CDK5RAP3, CENPS-CORT, CFAP20DC, CFAP276, CFAP97D1, CHAD, CLIP4, CLTA, CMPK2, CNTNAP1, COASY, COMMD4, COMT, COQ10A, CORT, CSF3, CSNK1D, CSNK1G3, CSPG4, CSRNP3, CTSF, CTSK, CTSW, CYP2D7, CYRIA, DAB2, DAPK3, DCAF5, DDIT3, DIS3, DNAAF19, DNAJC7, DPAGT1, DRAP1, DTX3, DUS1L, ECM1, EFCAB13, EGFLAM, EIF1AD, ELMO1, ELOVL7, EMX2, ENTREP3, EPSTI1, EPX, ERAL1, ERBB2, ETV4, EXOC7, EXT2, FABP6, FAM193A, FBXL20, FCHSD2, FDPS, FER, FKBP10, FLII, FLOT2, FOXF1, FOXN1, FSCN2, FYB1, FZD2, G6PC1, G6PC3, GABRG2, GAREM1, GARNL3, GBA1, GDNF, GEN1, GFAP, GIP, GJD3, GLIPR2, GPHRA, GRAMD2B, GRB7, GREB1, GRN, GRXCR1, HABP4, HAUS3, HCRT, HGS, HIGD1B, HJV, HMGCS2, HOXB1, HOXB13, HOXB3, HOXB7, HOXB8, HPCA, HS1BP3, HSD17B3, HSF5, HTR2A, IGF2BP1, IGFBP4, IKZF3, IMP3, IRF2BP2, KCTD14, KCTD21, KCTD4, KDM4C, KIF18B, KIF1B, KLK4, KRT33A, KRT34, KRTAP4-8, KRTAP5-9, LAMB2, LAMTOR2, LAMTOR5, LCK, LEFTY1, LGALS9, LGALS9C, LHCGR, LIFR, LRRC37A, MAN2C1, MAPRE3, MARVELD2, MAST4, MATK, MED24, MED4, MED7, MEX3A, MFAP2, MFAP4, MIEF2, MPP2, MRPL10, MRPL9, MRPS7, MTHFSD, MUC1, MUS81, MYCBPAP, MYO18A, MYO1D, NAIF1, NBR1, NDUFC2, NFE2L1, NLRX1, NOS2, NOTCH2, NPEPPS, NRXN2, NTSR2, NXPH3, OR4D1, OR9G4, ORMDL3, OS9, OSMR, OVOL1, P2RY6, P4HB, PAH, PAK6, PARP6, PARP8, PCDHGA11, PCYT2, PDE6G, PDHB, PERP, PEX7, PHF12, PHF5A, PHLDB1, PLEKHD1, PLEKHH3, PNMT, POGZ, POLA2, PPP1CB, PPP1R1B, PPY, PRAC1, PRAC2, PRDM7, PREPL, PRLHR, PROCA1, PROM1, PTPN9, PTTG1, PWWP2A, RAB1B, RAD1, RAPGEFL1, RARA, RELA, RELL2, RETREG3, RFX5, RGS5, RIN1, RIT1, RNF121, RNF4, ROCK2, RPL27, RPS7, RSAD2, RSRC1, RXFP4, RXRG, SART1, SBNO2, SCAMP3, SCAMP5, SCN2B, SDE2, SF1, SHANK2, SHD, SHISA3, SHOX2, SLC13A2, SLC16A5, SLC22A31, SLC25A10, SLC25A19, SLC25A39, SLC29A2, SLC2A8, SLC4A9, SLC6A3, SLFN12L, SLFN13, SLMAP, SMDT1, SMIM45, SNX18, SNX32, SNX33, SOX11, SPPL2C, SPRED2, SREK1, SRP14, SRP68, STARD3, SUPT3H, SUPT6H, SWI5, SYT11, SYVN1, TAC4, TAFA1, TARBP1, TBC1D1, TDRKH, TERT, THOC5, TIPE2, TMEM54, TMEM97, TMIGD1, TOB1, TRIB2, TRMT2A, TSC22D1, TSHZ1, TSPOAP1, TTC1, TUFT1, TVP23B, UBXN2A, UHRF2, UNC119, UQCR11, UTP18, VAT1, WFIKKN2, ZBED1, ZBTB18, ZBTB8A, ZC3H13, ZC3H14, ZDHHC11B, ZNF287, ZNF362, ZNF697, ZNF761, ZNF813

Column: aba3064_Table_S2.xlsx-NBL_Pro_SNV-Gene
Caption: aba3064_Table_S2.xlsx
Genes (23): ADCY5, CIB2, CIDEB, DCHS2, DPEP2, DPYSL4, ENAM, GABRA2, ITM2B, KIF2B, LILRB4, LTB4R, PDE7A, PIGR, RXFP4, SAMD9, TASOR2, TIMP1, TMA7, TWF1, UBQLNL, UPF3B, ZC3H14

Column: aba3064_Table_S2.xlsx-WT_Enh_Rearrange-Gene
Caption: aba3064_Table_S2.xlsx
Genes (38): AEBP1, AKT1S1, BLVRA, CDKN3, CHKA, CRAMP1, EMC9, GAL, GAS6, GRK1, HAUS3, IRF1, JPT2, LDAH, LRPAP1, LY6E, MAEA, MRPS24, MTA3, NEK1, NUBP2, NUDCD3, ODC1, PUM2, SLBP, SLC22A5, SLC25A29, STK17A, TDRD15, TMED10, TMEM255B, TRIM45, TRMT44, URGCP, WDHD1, ZFP36L2, ZNF426, ZNF721

Column: aba3064_Table_S2.xlsx-WT_Enh_Mut-Gene
Caption: aba3064_Table_S2.xlsx
Genes (10): AXL, CLBA1, CROCC, CYTH3, EBF4, EFNB3, PHF23, SAT2, TBC1D17, TP53

Column: aba3064_Table_S2.xlsx-AML_Enh_CNV-Gene
Caption: aba3064_Table_S2.xlsx
Genes (7): CHD8, IFI27L2, LTB, OR2W3, OSGEP, SERPINA1, ZNF37A

Column: aba3064_Table_S2.xlsx-BALL-Enh-CNV-Gene
Caption: aba3064_Table_S2.xlsx
Genes (8): ABHD4, ATG3, BTG1, CDK11A, DAD1, JAG1, MKKS, P2RY13

Column: aba3064_Table_S2.xlsx-OS_Enh_Rearrange-Gene
Caption: aba3064_Table_S2.xlsx
Genes (143): ABAT, ABTB2, ACAP3, AEBP1, ARPC2, ATP5F1D, B3GALT6, BACC1, BCL2L1, BSG, BYSL, C19orf25, C1orf159, CAMKK1, CASP3, CCL2, CCNE1, CDC34, CDC42EP4, CENPM, CFD, CHD3, CHRNB1, CIAO1, CNTROB, COL6A1, CPSF7, CREG1, CYB561A3, DDX60L, DENND4B, DMAC2L, EIF2AK2, ELK4, EML4, EXOSC7, FADS1, FAM78A, FBLN1, FBXO36, FCER2, FOXF1, GALNT18, GNE, GPAA1, GPER1, GPS2, GRINA, HAPSTR1, HDAC1, HS3ST3B1, HSBP1L1, HYKK, IHO1, ILF2, ILF3, KIAA0232, LARP6, LTAP1, LY6E, MBD3, MED20, MED26, METRNL, MEX3D, MGAT5B, MIB2, MIDN, MKNK2, MLPH, MTMR9, MYRF, NDUFS7, NLK, NR2F6, NRBP2, NUP50, PFN2, PIGK, PIMREG, PLEKHB2, PLEKHG2, PLSCR3, PNKD, POFUT1, POLE3, PPP1R21, PRMT2, PSMB4, PSMD4, PTBP1, PUSL1, QTGAL, RAB3IL1, RABL2B, RBM5, RGP1, RNF123, RNF126, ROCK2, RPL23, S100A3, S1PR5, SAFB, SBNO2, SCNM1, SELENBP1, SERPINE2, SHC1, SHLD2, SLC31A1, SLC31A2, SLC39A3, SMCR8, SORCS2, SPIRE1, ST3GAL1, TCTA, TFCP2, THTPA, TIMM13, TM7SF3, TM9SF1, TMEM127, TMEM158, TPGS1, TPST1, TSPAN3, TUFT1, UROS, USP39, USP4, USP54, UXS1, WNT6, ZBTB7A, ZC3H14, ZC3H7B, ZNF426, ZNF442, ZNF445, ZNF57, ZNF846

Column: aba3064_Table_S2.xlsx-OS_Enh_CNV-Gene
Caption: aba3064_Table_S2.xlsx
Genes (6): ADAMTS2, AP3D1, GTF2IRD1, NADK, NBR1, SLC35E2B
